Paper: PMC10079228
Source: Rummagene, which extracts columns of genes from supplementary tables. Genes are given as human symbols even where the study used another organism, and not in the table's order.

Column: pgen.1010387.s017.xlsx-Aim_1_eQTL_Table-Gene_Symbol
Caption: database during our interrogation of publicly available eQTL databases described above (S11 Fig and **S16**)  Table of all eQTL’s from SNPs Associated with TBscore at P<1e-05.(excel file)(XLSX)  Click here for additional data file
Genes (28): AK4, BICRAL, CENPK, CIMIP5, CPT2, CSTF2T, CZIB, DLK2, GNB4, GNMT, GPR37, GRIP1, LRP8, MAGOH, MEA1, MRPL2, MYLIP, MYO10, NDRG1, PEX6, RAVER2, RGS7BP, TBC1D7, TBCC, TRERF1, ZFHX3, ZMAT3, ZYG11B

Column: pgen.1010387.s011.docx-0-Gene
Caption: SNPs in our data showed association with TBscore gene regions associated with disease (P<0.05) (**S10 Table**)  Association with TBscore for SNPs near Genes Previously Associated with TB Susceptibility.The genes analyzed are from a prior review paper by Stein et al. A +/- 5kb window around each gene was interrogated for potential associations with TBscore and the SNP with the lowest P-value in each window is shown in the table.(DOCX)  Click here for additional data file
Genes (12): CCL2, CD209, IFNG, IFNGR1, IL10, MBL2, SLC11A1, TLR2, TLR4, TLR9, TNF, VDR

Column: pgen.1010387.s013.xlsx-CTD_genes_20230101151544-Gene_symbol
Caption: two pathways did not overlap. Nor do any genes overlap between the two pathways (**S12**)  List of genes in REACTOME platelet homeostasis pathway.(Excel)(XLSX)  Click here for additional data file
Genes (90): APOB, ATP2A1, ATP2A2, ATP2A3, ATP2B1, ATP2B2, ATP2B3, ATP2B4, CALM1, CALM2, CALM3, FGR, GNAS, GNB1, GNB2, GNB3, GNB4, GNB5, GNG10, GNG11, GNG12, GNG13, GNG2, GNG3, GNG4, GNG5, GNG7, GNG8, GNGT1, GNGT2, GUCY1A1, GUCY1A2, GUCY1B1, IRAG1, ITPR1, ITPR2, ITPR3, KCNMA1, KCNMB1, KCNMB2, KCNMB3, KCNMB4, LRP8, MAPK14, NOS1, NOS2, NOS3, ORAI1, ORAI2, P2RX1, P2RX2, P2RX3, P2RX4, P2RX5, P2RX6, P2RX7, PAFAH2, PDE10A, PDE11A, PDE1A, PDE1B, PDE2A, PDE3A, PDE3B, PDE5A, PDE9A, PECAM1, PLA2G4A, PPP2CA, PPP2CB, PPP2R1A, PPP2R1B, PPP2R5A, PPP2R5B, PPP2R5C, PPP2R5D, PPP2R5E, PRKG1, PRKG2, PTGIR, PTPN11, PTPN6, SLC8A1, SLC8A2, SLC8A3, SRI, STIM1, TRPC3, TRPC6, TRPC7

Column: pgen.1010387.s014.xlsx-Sheet1-Gene_Symbol
Caption: did not overlap. Nor do any genes overlap between the two pathways (S12 and **S13**)  List of genes in REACTOME organic anion transport pathway.(Excel)(XLSX)  Click here for additional data file
Genes (12): ALB, AVP, SLC16A2, SLCO1A2, SLCO1B1, SLCO1B3, SLCO1C1, SLCO2A1, SLCO2B1, SLCO3A1, SLCO4A1, SLCO4C1

Column: pgen.1010387.s016.xlsx-DE_genes-Gene_Symbol
Caption: suggestive TB severity SNPs were eQTLs in MTB-stimulated monocytes (cohort characteristics in S14 and **S15**)  Table of all Differentially Expressed Genes.(excel file)(XLSX)  Click here for additional data file
Genes (2028): A4GALT, ABAT, ABCA6, ABCB1, ABCB11, ABCC5, ABCC6, ABHD10, ABHD12, ABHD17C, ABHD2, ABHD8, ABI3, ABL2, ABLIM1, ABLIM3, ABTB2, ABTB3, ACHE, ACKR3, ACOD1, ACOT11, ACOX2, ACP3, ACP5, ACSF2, ACSL1, ACSL5, ACSM1, ACTN2, ACVRL1, ADAM17, ADAM19, ADAMTS1, ADAMTS17, ADAP2, ADARB2, ADCK1, ADCY6, ADCYAP1, ADISSP, ADM, ADM2, ADORA2A, ADORA2B, ADORA3, AFDN, AGO2, AGRP, AICDA, AIFM3, AK1, AK4, AKR1B10, AKR1C1, AKR1C2, AKR1C3, AKR1D1, AKT3, ALAD, ALDH1A1, ALDH1A2, ALDH1B1, ALDH3B1, ALK, ALOX5, ALPK2, ALPL, AMDHD1, AMDHD2, AMOTL1, AMOTL2, AMPD2, AMPD3, AMZ1, ANGPTL4, ANK2, ANK3, ANKRD1, ANKRD22, ANKRD29, ANKRD31, ANKRD33B, ANKRD37, ANO8, ANP32A, ANXA2R, ANXA3, ANXA9, AP1B1, AP2A2, APBA1, APBB1IP, APCDD1L, APEX1, APOBEC3B, APOL1, APOL2, APOL3, APPL2, AQP9, ARC, AREG, ARHGAP18, ARHGAP20, ARHGAP24, ARHGAP26, ARHGAP29, ARHGAP44, ARHGDIB, ARHGEF40, ARID5B, ARK2C, ARL5B, ARNT2, ARRB1, ARRDC3, ARRDC4, ASAP1, ASAP2, ASB13, ASGR1, ASGR2, ASIC1, ASNS, ASRGL1, ASTL, ATF3, ATG4C, ATP13A2, ATP13A3, ATP1B2, ATP2B1, ATP6V0D2, ATP6V0E2, AUTS2, AVPI1, AZU1, B4GALNT1, B4GALT5, BAALC, BACE2, BACH1, BACH2, BAG3, BAIAP2L1, BAMBI, BANP, BCAR3, BCL11A, BCL2, BCL2A1, BCL2L14, BCL6, BCL6B, BHLHE22, BHLHE40, BIRC3, BMP10, BMP2K, BMP6, BNC2, BNIP3, BRAT1, BRCA2, BRDT, BRI3BP, BRSK2, BSPRY, BTG1, BTG3, C10orf105, C11orf96, C12orf42, C17orf107, C1QTNF1, C1QTNF6, C1orf115, C1orf122, C1orf162, C1orf21, C20orf96, C2CD2L, C2CD4A, C2CD4B, C2orf66, C3orf52, CA8, CABLES1, CACHD1, CACNA1A, CACNA1E, CACNA2D3, CALCR, CALCRL, CALD1, CALHM2, CALM2, CALML4, CALN1, CAMK1, CAMK1G, CAMK2G, CAMK2N1, CAMK4, CAMKK1, CARD14, CARD16, CARD9, CASP4, CASP5, CAT, CATSPERB, CAV1, CAV2, CAVIN4, CBLN3, CBR3, CBS, CBX1, CBX8, CCDC106, CCDC112, CCDC149, CCDC170, CCDC68, CCDC89, CCDC9B, CCIN, CCL1, CCL17, CCL18, CCL19, CCL20, CCL22, CCL23, CCL24, CCL3, CCL3L1, CCL4L1, CCL4L2, CCL5, CCL8, CCM2L, CCNA1, CCND2, CCNE2, CCNG2, CCNI2, CCR2, CCR3, CCR4, CCR7, CCRL2, CD101, CD109, CD163, CD163L1, CD180, CD1A, CD1D, CD200, CD200R1, CD247, CD274, CD300A, CD300LF, CD302, CD33, CD36, CD40, CD44, CD55, CD5L, CD69, CD7, CD70, CD80, CD83, CD84, CD8A, CD96, CDC42EP2, CDC42EP5, CDC50B, CDH1, CDH5, CDK1, CDK14, CDK5, CDKN1A, CDKN2A, CDKN2B, CDKN3, CDR2L, CDX2, CDYL2, CEACAM3, CEACAM4, CEBPA, CEBPB, CEBPE, CELA1, CELSR1, CEMIP2, CENPA, CENPP, CFAP161, CFAP96, CFB, CFH, CFL2, CFLAR, CGN, CGNL1, CH25H, CHAC1, CHI3L2, CHMP1B, CHN2, CHRNA6, CHRNB2, CHRNE, CHST13, CHST2, CIAO2A, CIB2, CIDEB, CILP2, CIROZ, CIRSR, CITED4, CKAP2L, CKAP4, CKB, CKLF, CKS2, CLCF1, CLDN14, CLDND1, CLEC10A, CLEC1A, CLEC1B, CLEC2D, CLEC3B, CLEC4D, CLEC4E, CLEC4G, CLEC6A, CLEC7A, CLGN, CLIC4, CLMN, CLMP, CLN6, CLTCL1, CMA1, CMBL, CMKLR1, CMPK2, CMTM1, CMTM7, CNGA1, CNIH3, CNKSR3, CNN3, CNPY3, CNPY4, COA7, COL11A2, COL15A1, COL17A1, COL1A1, COL24A1, COL27A1, COL5A3, COL9A3, COLEC12, COMMD9, CORO1A, CORO1B, CORO2A, COXFA4L3, CP, CPAMD8, CPD, CPED1, CPNE9, CPPED1, CPXM1, CR1L, CR2, CRACD, CRACDL, CREM, CRHBP, CRIM1, CRIP2, CRTAP, CRYBB1, CRYL1, CSF1, CSF2, CSF3, CSGALNACT1, CSMD1, CSPG4, CSRNP1, CSRP1, CSRP2, CST7, CTAGE6, CTHRC1, CTLA4, CTNNAL1, CTNNBIP1, CTNND2, CUEDC1, CUX2, CXCL1, CXCL10, CXCL11, CXCL12, CXCL13, CXCL2, CXCL3, CXCL5, CXCL6, CXCL9, CXCR1, CXCR5, CXCR6, CYB5R2, CYB5R5, CYFIP1, CYP1A1, CYP27B1, CYP2J2, CYP4F11, CYP4F3, CYP7B1, CYTIP, DAB2, DAGLB, DAPK1, DBNDD2, DBP, DCLK3, DCSTAMP, DDAH2, DDIT4, DDIT4L, DDR2, DDX39B, DEF6, DENND5A, DEPDC1, DEPDC1B, DEPP1, DEPTOR, DGKH, DHCR24, DHDH, DHODH, DHRS1, DHRS2, DHRS3, DHRS9, DHX57, DIP2C, DIPK1A, DISP2, DIXDC1, DKK2, DKK3, DLD, DLEU7, DLL1, DLL4, DLX2, DMWD, DNAAF1, DNAH11, DNAH12, DNAH17, DNAH7, DNAH8, DNAJB1, DNAJB4, DNAJB5, DNAJC12, DNAJC6, DNASE2, DNMT1, DNTT, DOC2A, DOCK10, DOCK6, DOK2, DOP1B, DOT1L, DPPA4, DPYSL3, DRAM1, DRC1, DRC10, DSCAML1, DSG2, DUOX2, DUSP1, DUSP15, DUSP16, DUSP2, DUSP23, DUSP4, DUSP5, DUSP7, DUSP8, DYNLT4, DYRK3, DYRK4, DYSF, DZIP1, DZIP1L, E2F2, E2F5, E2F7, EAF1, EBF1, EBF4, EBI3, ECE1, ECEL1, EDARADD, EDN1, EDNRB, EEF2K, EEPD1, EFCAB3, EFNA1, EFNA5, EFNB2, EGF, EGLN3, EGR1, EGR2, EGR3, EGR4, EHD1, EHD2, EHF, EHMT2, EID3, EIF1, ELAPOR2, ELOVL3, ELOVL7, EMILIN1, EMP2, EMX2, ENC1, ENDOD1, ENG, ENO2, ENPP3, ENPP4, ENTHD1, EOGT, EPB41L4A, EPB41L5, EPGN, EPHB2, EPHX2, EPOP, EPOR, EPS8, ERCC2, EREG, ERFE, ERMN, ERP27, ERRFI1, ESPL1, ESPNL, ETNK2, ETS2, ETV3, ETV3L, ETV5, ETV7, EXOSC5, EXPH5, EYA2, EYA4, EZH2, F2RL2, F3, F5, FAM107B, FAM124A, FAM13A, FAM167A, FAM169A, FAM171A1, FAM180B, FAM186B, FAM222A, FAM78A, FAM81A, FAM90A1, FARP1, FAS, FASLG, FAT1, FAXDC2, FBN2, FBP1, FCAMR, FCAR, FCGR3A, FCGR3B, FCRL4, FERMT2, FES, FEZ1, FFAR2, FFAR3, FGD5, FGD6, FGF18, FGF2, FGL2, FGR, FHOD1, FILIP1, FJX1, FKBP9, FLG, FLI1, FLT1, FN3K, FNDC10, FNDC3B, FOSB, FOSL1, FOSL2, FOXC1, FOXD1, FOXRED2, FPR2, FPR3, FRAT2, FRMD4A, FRMD4B, FRMD6, FSCN1, FSD1L, FST, FSTL1, FUCA1, FUT7, FXYD6, FXYD7, FYB1, FYN, FZD2, FZD6, FZD7, G0S2, GABARAPL1, GADD45A, GADD45B, GADD45G, GAL, GAL3ST2, GAL3ST4, GALK1, GALM, GARIN4, GAS2L3, GATA2, GATA6, GATM, GBE1, GBP1, GBP2, GBP3, GBP4, GBP5, GBP6, GBP7, GCH1, GCHFR, GCKR, GCLM, GCNT1, GCNT4, GCSAM, GDE1, GDF11, GEM, GEMIN6, GFAP, GFI1, GFPT2, GFRA2, GGA2, GGN, GHDC, GIMAP1, GIMAP6, GINS1, GIPC1, GJA1, GJA4, GJB2, GJB6, GLCE, GLIS3, GLT1D1, GLTPD2, GNAL, GNAO1, GNG11, GNG2, GNG4, GNGT2, GNLY, GNPDA1, GP1BA, GPBAR1, GPC1, GPC5, GPD1L, GPR132, GPR156, GPR160, GPR162, GPR171, GPR179, GPR19, GPR27, GPR3, GPR31, GPR55, GPR63, GPR65, GPR84, GPRC5A, GPRC5C, GRAMD1A, GRAMD2B, GRAMD4, GREM1, GREM2, GRID1, GRID2IP, GRIN1, GSDMA, GSTM3, GSTM4, GXYLT2, GZMB, H3-3B, H3-5, H3C2, H3C8, HAL, HAPLN3, HAS1, HAS2, HBA1, HBA2, HBB, HBEGF, HCAR2, HCAR3, HDAC9, HDC, HDGFL3, HEATR3, HECW2, HEG1, HELB, HELZ2, HERC5, HES1, HES4, HEY1, HFE, HGF, HHEX, HHLA2, HIF1A, HILPDA, HIP1, HIVEP1, HIVEP2, HK3, HLA-DMB, HLX, HMBS, HMGB2, HMSD, HNF1B, HOMER1, HOMER3, HOXB9, HPD, HPF1, HPGD, HPN, HR, HRH2, HRK, HS3ST2, HS3ST3A1, HS3ST3B1, HSD11B1, HSD17B4, HSH2D, HSPA12A, HSPA1A, HSPA1B, HSPA2, HSPA6, HTRA3, HVCN1, HYAL2, ICAM1, ICAM4, ICAM5, ICOS, ID2, ID3, IDH1, IDH2, IDO1, IER2, IER3, IER5, IER5L, IFFO1, IFIT1B, IFIT2, IFIT3, IFIT5, IFNA1, IFNA2, IFNA8, IFNB1, IFNG, IFNGR1, IFNL1, IFRD1, IGF1, IGFBP3, IGFN1, IGLON5, IGSF9, IGSF9B, IL10, IL12A, IL12B, IL12RB2, IL15, IL15RA, IL17F, IL17RC, IL18R1, IL18RAP, IL19, IL1A, IL1B, IL1RN, IL2, IL20, IL22, IL23A, IL24, IL27, IL2RA, IL31RA, IL33R, IL36B, IL36G, IL36RN, IL6, IL7R, ILDR1, IMPA2, INHBA, INKA2, INPP4A, INSIG1, INSM1, IPCEF1, IQCE, IQCN, IRAG1, IRAK2, IRF1, IRF2BP2, IRF4, IRGM, IRS1, ISG15, ISG20, ITGA1, ITGA3, ITGB3, ITGB5, ITGB8, ITIH3, ITK, ITPR2, ITSN1, JAG1, JAK3, JAM2, JAML, JCAD, JDP2, JSRP1, JUN, JUNB, KANK1, KBTBD8, KCNA3, KCNAB1, KCNAB2, KCNE1, KCNJ1, KCNJ10, KCNJ15, KCNJ2, KCNJ5, KCNK5, KCNK6, KCNMA1, KCNN1, KCNN2, KCNN4, KCNQ4, KCNS3, KCTD12, KDM6B, KDR, KHDRBS3, KHK, KIAA0040, KIAA0513, KIAA0930, KIAA1217, KIAA1549L, KIF19, KIF1A, KIF21A, KIF26B, KIR2DL3, KIR3DL1, KIR3DL2, KIT, KLF1, KLF10, KLF16, KLF4, KLF5, KLF6, KLF7, KLHDC8B, KLHL21, KLHL41, KMO, KNOP1, KREMEN1, KRT26, KRT5, KRT7, KRTCAP3, KSR2, KYNU, LACC1, LAD1, LAG3, LAMA5, LAMB1, LAMB3, LAMP3, LAMP5, LAX1, LAYN, LDHD, LGALS12, LGALS2, LGALSL, LGI2, LGR4, LGR6, LHFPL6, LIF, LIFR, LILRB5, LIMD1, LIMK2, LINGO2, LIPG, LIPN, LITAF, LMCD1, LMNB1, LONRF1, LOX, LOXL3, LPAR5, LPAR6, LRATD2, LRCH1, LRIG1, LRP1, LRP12, LRP3, LRRC20, LRRC25, LRRC32, LRRC38, LRRC4, LRRC45, LRRTM2, LRTM2, LSMEM1, LSS, LTA, LTA4H, LTB4R, LTBP1, LY6K, LYL1, LYPD3, LYPD5, M1AP, MACROH2A1, MAF, MAFA, MAFF, MAN1C1, MAP1A, MAP1LC3A, MAP2K3, MAP3K3, MAP3K7CL, MAP3K8, MAPK10, MAPK11, MAPK12, MAPKAPK3, MARK1, MARVELD1, MAS1, MAST4, MASTL, MATCAP2, MB21D2, MBOAT1, MC1R, MCL1, MCOLN2, MDGA1, MDH1B, MED13, MEF2C, MELTF, MEPE, MERTK, MET, METTL27, MFSD2A, MGAM, MGAT3, MGAT4A, MGAT5B, MGME1, MGST1, MGST2, MIF4GD, MIPOL1, MKNK1, MLEC, MLF1, MLLT11, MLPH, MMP1, MMP10, MMP19, MMP3, MMP7, MN1, MOXD1, MPDZ, MPEG1, MREG, MRM2, MRO, MRPL34, MRPS34, MS4A4A, MS4A6A, MS4A6E, MSANTD3, MSANTD3-TMEFF1, MSC, MSR1, MSX1, MT1F, MT2A, MTAP, MTCL3, MTF1, MTMR11, MTURN, MTUS1, MUC16, MUC17, MUCL1, MUCL3, MVK, MYBPH, MYCL, MYEOV, MYH11, MYH15, MYH7, MYO1A, MYO1B, MYO1G, MYO5A, MYO5B, MYO5C, MYO7A, MYO7B, MYPN, MYRIP, MYT1, MYT1L, N4BP2L1, N4BP3, NAA40, NACAD, NAGA, NAIP, NAMPT, NANOS1, NANOS3, NAPSA, NAV2, NBN, NCCRP1, NCF4, NCKAP1L, NCOA7, NCR3LG1, NCS1, NDC80, NDRG1, NDRG2, NECTIN2, NECTIN3, NECTIN4, NEDD4L, NEFM, NELL2, NEU4, NEXN, NFAM1, NFIA, NFIB, NFKB1, NFKB2, NFKBIA, NFKBID, NFKBIZ, NFXL1, NGFR, NHLRC1, NHSL1, NIBAN1, NIM1K, NINJ1, NIPAL4, NISCH, NKAIN2, NKD2, NKX3-1, NLRP12, NLRP7, NME4, NMNAT2, NMT2, NOTCH3, NPAS3, NPR1, NPTX1, NPTX2, NQO1, NR1D1, NR2F6, NR4A1, NR4A2, NR4A3, NRARP, NRCAM, NREP, NRG1, NRG2, NRIP3, NRN1, NSUN3, NSUN7, NT5C3A, NT5DC2, NT5E, NTHL1, NTN1, NTN4, NTRK1, NTRK2, NUDT13, NUDT16, NUDT6, NUDT7, NUDT8, NUPR1, NXN, NYNRIN, OASL, OCIAD2, OCSTAMP, ODC1, OGG1, OLFM1, OLFM2, OLFML2B, OLIG2, OLR1, OPRL1, OPTN, OR52N4, ORAI3, OSBPL1A, OSBPL3, OSBPL6, OSGEPL1, OSGIN1, OSGIN2, OSM, OSMR, OSR2, OTOA, OTUB2, OTUD1, OTUD7B, OTULINL, OXTR, P2RX7, P2RY1, P2RY11, P2RY13, P2RY2, P4HA2, PACSIN1, PADI2, PAK1, PALD1, PALLD, PALM2AKAP2, PAM, PANX1, PANX2, PAPPA, PAQR4, PAQR8, PARD6G, PARVG, PAWR, PBX4, PCDHGA9, PCLO, PCYOX1, PCYT2, PDCD1, PDE4B, PDE4D, PDE5A, PDE7B, PDGFA, PDGFRA, PDGFRL, PDIK1L, PDK1, PDK4, PDLIM2, PDSS1, PDXP, PDZD2, PDZK1IP1, PEAK3, PEG10, PERP, PEX11G, PF4, PF4V1, PFKFB3, PFKP, PFN2, PGAP1, PGM2, PGP, PGPEP1, PHETA1, PHLDA2, PHLDB1, PHLPP1, PHOSPHO1, PI4K2B, PIEZO2, PIGZ, PIK3R2, PIM1, PIM3, PIP4P2, PIPOX, PITHD1, PKD2L1, PKHD1L1, PLA1A, PLA2G15, PLAAT5, PLAC8, PLAT, PLAUR, PLB1, PLCB1, PLCB2, PLD1, PLEK, PLEKHA4, PLEKHG1, PLEKHG7, PLEKHH3, PLEKHM3, PLK2, PLK3, PLOD1, PLOD2, PLPP1, PLPP7, PLPPR3, PLSCR2, PLSCR4, PLXDC2, PLXNA4, PLXNB2, PLXND1, PMAIP1, PMEPA1, PMF1-BGLAP, PMFBP1, PMP22, PNPLA1, PNPO, PNRC1, POLR1G, POP5, POU3F1, PPA1, PPARGC1A, PPARGC1B, PPFIA4, PPFIBP1, PPM1F, PPM1K, PPM1L, PPM1M, PPP1R15A, PPP1R15B, PPP1R16B, PPP1R17, PPP1R3B, PPP1R9B, PPP3CC, PPP4R4, PRADC1, PRAM1, PRAME, PRDM1, PRDM7, PRDM8, PRELID3A, PREX2, PRF1, PRG2, PRG4, PRKCA, PRKCH, PRKD1, PRKG1, PROX1, PRR11, PRR16, PRR7, PRSS36, PRTG, PRUNE2, PRXL2A, PSD3, PSMA6, PSRC1, PSTPIP1, PTCRA, PTGER3, PTGER4, PTGFRN, PTGR1, PTGS2, PTP4A1, PTPA, PTPN1, PTPN2, PTPRD, PTPRK, PTPRN, PTPRO, PTTG2, PTX3, PYCARD, PYCR1, PYGB, PYGL, RAB11FIP1, RAB27B, RAB30, RAB3A, RAB3D, RAB3IL1, RAB42, RABGEF1, RAD51AP1, RADIL, RAI14, RAMP1, RAP1B, RAP1GAP, RAP1GAP2, RAP2B, RAPGEF2, RAPGEF5, RASD1, RASEF, RASGEF1B, RASGRP1, RASGRP4, RASSF6, RASSF8, RBM11, RBP7, RCAN1, RCAN2, RCBTB2, RCN3, REEP4, REL, RELA, RELB, RFTN1, RFX8, RGCC, RGL3, RGS1, RGS12, RGS13, RGS14, RGS16, RGS19, RGS2, RGS20, RGS6, RHBDF1, RHCG, RHOBTB1, RHOBTB2, RHOBTB3, RHOF, RHOH, RIGI, RILPL2, RIMBP3, RIMS2, RIN1, RIPK2, RIPOR3, RIT1, RITA1, RMI2, RNASE1, RNASE6, RND1, RND3, RNF125, RNF144A, RNF144B, RNF145, RNF152, RNF166, RNF19B, RNF43, ROBO1, ROGDI, ROR1, RORA, RORB, RPGRIP1, RPP25, RPS6KA4, RRAD, RREB1, RRS1, RSAD2, RSPH1, RTN4RL2, RTP4, RUFY4, RXFP1, RYBP, RYR2, S100A3, S100P, S100Z, S1PR3, SAC3D1, SAMD1, SAMD12, SAMD14, SAMD9, SAMTOR, SAPCD2, SARS2, SAV1, SBK1, SBK3, SBSN, SCAMP5, SCARB1, SCARF1, SCG5, SCIMP, SCML4, SCN1B, SCN2A, SCN9A, SCNN1D, SDC3, SDC4, SDR42E1, SDS, SEC14L2, SEC16B, SELENOP, SELL, SELP, SELPLG, SEMA3C, SEMA3F, SEMA7A, SERINC5, SERPINA9, SERPINB10, SERPINB2, SERPINB7, SERPINB9, SERPIND1, SERPINE1, SERPINE2, SERPINF1, SERPINF2, SESN3, SFRP4, SGCD, SGPP2, SH2D1B, SH2D2A, SH2D3A, SH2D4A, SH3BP1, SH3BP5, SH3TC1, SHB, SHISAL1, SHMT1, SHROOM3, SIDT1, SIGLEC10, SIGLEC11, SIGLEC12, SIGLEC7, SIK1, SIPA1L1, SIRPB1, SIRPB2, SIRPD, SLA, SLA2, SLAMF1, SLAMF7, SLAMF9, SLC10A5, SLC12A8, SLC12A9, SLC13A3, SLC16A10, SLC16A14, SLC16A6, SLC16A9, SLC18A2, SLC19A1, SLC1A2, SLC22A16, SLC22A5, SLC23A2, SLC25A10, SLC25A28, SLC25A37, SLC25A40, SLC26A9, SLC27A1, SLC27A2, SLC29A1, SLC29A3, SLC2A1, SLC2A12, SLC2A14, SLC2A3, SLC2A5, SLC2A6, SLC2A8, SLC2A9, SLC30A4, SLC31A2, SLC33A2, SLC35F2, SLC35F6, SLC36A1, SLC37A2, SLC37A3, SLC38A12, SLC39A8, SLC41A2, SLC43A2, SLC45A4, SLC46A1, SLC46A2, SLC46A3, SLC47A1, SLC4A10, SLC68A1, SLC6A7, SLC6A9, SLC7A1, SLC7A11, SLC7A2, SLC7A5, SLC7A8, SLC8A2, SLC8A3, SLC9A9, SLC9B2, SLCO2B1, SLCO4A1, SLCO5A1, SLFN11, SLFN12L, SLFN14, SLFN5, SLIT1, SLIT2, SMAD6, SMIM3, SMO, SMOX, SMPD3, SMPDL3A, SNAI1, SNAPC1, SNCA, SNRNP25, SNTB1, SNX10, SNX18, SNX21, SNX24, SNX29, SNX30, SNX9, SOBP, SOCS1, SOCS2, SOCS3, SOD2, SOFU1, SORBS1, SORBS3, SORCS1, SORD, SORT1, SOX5, SP140, SPAG4, SPAG5, SPAG6, SPATA12, SPATA13, SPIC, SPMIP3, SPOCD1, SPP1, SPRED1, SPRED3, SPRY1, SPSB1, SPTA1, SRC, SRGAP1, SRGAP3, SRGN, SRRM4, SRSF12, SRXN1, SSBP4, SSC5D, SSH3, SSPN, SSTR2, SSTR3, ST14, ST3GAL2, ST3GAL4, ST6GALNAC1, ST6GALNAC2, STAC, STAP1, STARD13, STAT4, STC1, STEAP1, STK17A, STK32B, STK32C, STOM, STRIP2, STRN3, STX10, STX11, SUFU, SULT1A1, SULT1C4, SUOX, SVEP1, SVIL, SYNGR3, SYNM, SYNPO, SYNPO2, SYT17, SYTL2, SYTL3, TACC2, TACC3, TAMALIN, TANK, TAP1, TBC1D14, TBC1D24, TBC1D30, TBC1D9, TBX21, TCF7L1, TCHH, TDO2, TDRKH, TEAD1, TEF, TENT5C, TESPA1, TEX14, TEX2, TFAP2E, TFCP2L1, TFPI, TFPI2, TFRC, TG, TGFA, TGFBR1, THAP2, THAP8, THEM6, TIAM2, TICAM1, TIFA, TIFAB, TIGIT, TIMP2, TIPARP, TIPE2, TJP1, TJP2, TK2, TLCD3A, TLE1, TLNRD1, TLR2, TLR5, TLR6, TM4SF1, TM4SF19, TM6SF1, TM7SF3, TMC8, TMCC2, TMEM119, TMEM140, TMEM144, TMEM150A, TMEM150C, TMEM170B, TMEM178B, TMEM201, TMEM217, TMEM218, TMEM223, TMEM236, TMEM273, TMEM37, TMEM40, TMEM44, TMEM45A, TMEM50B, TMEM53, TMEM54, TMEM63C, TMEM86A, TMEM87B, TMEM88, TMEM8B, TMEM97, TMPRSS3, TMPRSS6, TMT1A, TMT1B, TNC, TNF, TNFAIP2, TNFAIP3, TNFAIP6, TNFAIP8, TNFRSF10D, TNFRSF11A, TNFRSF13B, TNFRSF18, TNFRSF4, TNFRSF6B, TNFRSF9, TNFSF10, TNFSF12, TNFSF13, TNFSF14, TNFSF15, TNFSF18, TNFSF4, TNFSF9, TNIP1, TNIP3, TNNI2, TNNT2, TP53BP2, TP53INP2, TPBGL, TPCN1, TPSB2, TRAF1, TRAF3IP2, TRAF4, TRAM2, TRANK1, TREM1, TREM2, TREML4, TRERF1, TRIM16, TRIM2, TRIM36, TRIM6, TRIM65, TRIM69, TRIM7, TRIM9, TRIP10, TRPC1, TRPM2, TRPV3, TRPV4, TSC22D1, TSKU, TSLP, TSPAN13, TSPAN33, TSPAN5, TTBK1, TTC32, TTC39A, TTC39B, TTC7A, TUBA1A, TUBB1, TVP23A, TWIST1, TXN, TXNRD1, TXNRD3, UAP1L1, UBAC1, UBASH3B, UBD, UBE2QL1, UBE2S, UBTD2, UCHL1, UCN2, ULBP2, UNC79, UNC80, UPB1, UPP1, UQCC5, USP12, USP18, USP2, USP53, UST, VAMP8, VASH1, VASN, VCAM1, VEGFA, VEGFB, VGF, VLDLR, VNN1, VPS26B, VSIR, VSNL1, VSX2, WARS1, WASF3, WDFY2, WDR77, WDR81, WNT5A, WT1, WTAP, WWP1, XCL1, XCL2, XCR1, XIRP1, XKR9, XRN1, XXYLT1, XYLB, XYLT2, YRDC, YWHAH, ZBED2, ZBED3, ZBP1, ZBTB10, ZBTB12, ZBTB32, ZBTB43, ZBTB47, ZC3H11D, ZC3H12A, ZC3H12C, ZC3HAV1, ZCCHC24, ZDBF2, ZDHHC7, ZEB1, ZFAND2A, ZFP36, ZFP64, ZFP69, ZFPM2, ZHX2, ZHX3, ZKSCAN4, ZMYND12, ZNF205, ZNF232, ZNF267, ZNF277, ZNF358, ZNF362, ZNF433, ZNF467, ZNF503, ZNF541, ZNF589, ZNF610, ZNF682, ZNF697, ZNF704, ZNF774, ZNFX1, ZP3, ZSCAN18, ZSWIM4, ZSWIM5, ZYG11B
